Source: Rummagene, which extracts columns of genes from supplementary tables. Genes are given as human symbols even where the study used another organism, and not in the table's order.

Genes (6): LAMA2, ME3, NDST4, PLXNA4, TAS2R16, TP63
Column: cin-suppl.7-2014-055.nxml--GENE
Caption: **Table 3**  Top 10 SNPs in each method after coefficient filtering of AREDS dataME3TP63LAMA2TAS2R16PLXNA4NDST4

Paper: PMC4298256
